Source: Rummagene, which extracts columns of genes from supplementary tables. Genes are given as human symbols even where the study used another organism, and not in the table's order.

Genes (121): ABCF1 ACTA1 ACTA2 ACTN3 ACVR2B ADIPOQ ADRB2 AGRN AKT1 AKT2 APOC1 ATP2A1 BCL2 BMP4 BNIP2 CAMK2G CAPN2 CAPN3 CASP3 CAST CAV1 CAV3 CCL2 CCNB1 CDH15 CENPF COL3A1 CS CTNNA1 CTNNB1 CXCL3 CXCR4 DAG1 DMD DMPK DYSF FBXO32 FGF2 FOXO1 FOXO3 GAPDH GUSB H2AZ1 HDAC5 HES6 HK2 HPRT1 IGF1 IKBKB IL1B IL32 IL6 LDHA LEP LMNA MAPK1 MAPK14 MAPK3 MAPK8 MB MEF2A MEF2B MEF2C MEF2D MKI67 MMP9 MSTN MUSK MYF5 MYF6 MYH1 MYH2 MYH3 MYL3 MYL9 MYMK MYOD1 MYOG MYOT NEB NEO1 NFKB1 NOS2 NRF1 NTN3 PAX3 PAX7 PDK4 POLR1B PPARG PPARGC1A PPARGC1B PPP3CA PRKAA1 PRKAB2 PRKAG1 PRKAG3 RHOA RPLP0 RPS6KB1 SDC3 SGCA SLC1A3 SLC2A4 SPAG9 SPRY1 STAT3 TCF12 TCF3 TGFB1 TNF TNFRSF12A TNFSF12 TNNC1 TNNI2 TNNT1 TNNT3 TOP2A TRIM63 TTN UTRN
Column: ART-77-190-s002.xlsx-Muscle_Codeset-Muscle_Codeset

Genes (43): CCL2 CCL22 CD14 CD19 CD3D CD4 CD8A CLTC CXCL10 FCER1A FCGR1A FCGR3A GAPDH GUSB HPRT1 IFI44 IFI44L IFI6 IFIT1 IFIT3 IFNA2 IFNA5 IFNA6 IFNA8 IFNB1 IFNG IL1B IL6 ISG15 ITGAM LILRA4 MX1 NFKBIA OAS1 OASL PGK1 TLR7 TLR8 TNF TNFAIP3 TNFSF10 TUBB USP18
Column: ART-77-190-s002.xlsx-IC_Stimulation_Codeset-Immune_Complex_Stimulation_Codeset

Paper: PMC11782111
